Gene lists read by software from the paper's tables and supplementary files (Rummagene). Names were converted to human gene symbols, whatever the organism studied; row order is not kept.

Genes (19): CBX2, CBX8, CEBPB, EP300, EZH2, FOXM1, GATA3, IKZF1, MYOD1, NFIC, NR3C1, POLR2A, RAD21, RELA, SMC3, SPI1, SUZ12, TCF12, ZC3H11A
Column: 41374_2018_104_MOESM1_ESM.docx-0-Transcription_Factor
Caption: identified as an extreme outlier in both DNA methylation and RNA sequencing analyses (Fig. **S1**)  Supplemental 1

Genes (122): ACADM, ACADVL, ADHFE1, ALDH4A1, ALKBH7, AMD1, ANKRD46, ANKRD9, APOA1, ARID5A, ARID5B, BCL2, BEX4, BTBD9, C11orf52, CAD, CDC37L1, CDKN3, CEBPB, CHKB, CKB, COQ3, CORO1A, COX5A, COX5B, COX6C, CPEB4, CSRP1, CTSC, DCXR, DECR1, DLAT, EGR2, EHBP1L1, EIF1B, ELF4, ETFB, ETV1, FABP5, FKBP5, FPGT, FXR2, GLRX2, GMPR, GPD1L, GSTO1, HLA-B, HLA-C, HSPA4, ID1, IDH3A, IER5, ITGAL, KLF15, LARP4, MAP3K6, MAPT, MDH1, MGST3, MICA, MRPL33, MRPL41, MRPL46, MTTP, MXD4, MYL12A, NCKIPSD, NDUFAB1, NDUFAF4, NDUFB11, NDUFB3, NDUFB4, NDUFB5, NDUFS6, NKAPL, NTAQ1, PCDH9, PCYT2, PDE7A, PFKFB2, PFKFB3, PIK3R1, PLIN2, PLK1, POLB, PPP1R3F, PRDX3, PSMD8, RASA3, RCAN1, RPLP1, RRAS2, SACK1D, SAMTOR, SCD, SCO1, SDC4, SDHB, SLC16A3, SLC25A30, SLC38A2, SLCO4A1, SMAD6, SRCIN1, STBD1, SUCLG1, TARS3, TGFB1I1, TMEM126A, TMEM164, TNNI3K, TRPC1, TRPS1, TUBA4A, UFSP2, UQCRQ, WDR31, XPR1, XRCC4, YBX3, ZNF189, ZNF622
Column: 41374_2018_104_MOESM1_ESM.docx-3-Gene
Caption: identified as an extreme outlier in both DNA methylation and RNA sequencing analyses (Fig. **S1**)  Supplemental 1

Paper: PMC6515060
